Source: Rummagene, which extracts columns of genes from supplementary tables. Genes are given as human symbols even where the study used another organism, and not in the table's order.

Genes (8): BACE1 BDNF MST1 APOE TREM2 NGF CD33 APP
Column: fnagi-16-1485657.nxml-Table_2-Gene_target

Paper: PMC11649678
